Source: Rummagene, which extracts columns of genes from supplementary tables. Genes are given as human symbols even where the study used another organism, and not in the table's order.

Genes (50): ALDH1L2 B4GALNT1 BLVRB CBS CCR10 CLU CRIP1 CX3CR1 CYP39A1 DOCK8 DYNC1I1 EDNRB EMP3 ESRP1 FADS1 GABARAPL1 GBP3 H2AC18 H2AC6 HLTF HMGCS1 IFI44 IFT22 IL17RB KAZN KLHL6 LAIR1 LHX2 LRRN1 MICALL2 NXN OSBPL5 PCP4 PDGFA PDIA2 PIR PNMA2 PRR5 PRSS2 RBM11 S100A6 SEMA4A SERPINB9 ST6GAL2 TDO2 TGFA TSPAN18 VASH2 VIL1 XYLT1
Column: ott-10-1327.nxml--Gene_name
Caption: 36 genes decreased dramatically. The detailed information of these genes could be found in **Table 1**  Significant genes identified by SAM in carfilzomib-resistant KMS-11 versus parental human myeloma cell lineBLVRBMICALL2CLUTDO2VASH2PIRCRIP1CYP39A1LHX2DYNC1I1GABARAPL1OSBPL5B4GALNT1LRRN1TSPAN18BC005081EMP3S100A6RBM11NXNIFT22IFI44GBP3HLTFEDNRBKLHL6KAZNALDH1L2SERPINB9PCP4LAIR1PRR5UnknownPRSS2HIST1H2ACSEMA4AXYLT1TGFAPDIA2HMGCS1IL17RBVIL1CBSHIST2H2AA3LOC100996579DOCK8CCR10ST6GAL2HIST1H2BCPDGFACX3CR1PNMA2FADS1ESRP1

Paper: PMC5338971
